Paper: PMC10767950
Gene lists read by software from the paper's tables and supplementary files (Rummagene). Names were converted to human gene symbols, whatever the organism studied; row order is not kept.

Column: gkad915_supplemental_file.docx-0-Target_site_Gene_a
Caption: map. Detailed information regarding protein and associated residues for each site is available in **Supplementary Table S1**  Click here for additional data file
Genes (44): VCP, GLS, MAPK8, PTPN1, PKM, TNF, MAP2K1, EED, IGF1R, KIF11, HSPA1A, ABL1, AR, PRMT3, CHEK1, USP7, SIRT6, LIMK2, PYGL, INPPL1, KRAS, POLG, FBP1, CSNK2A1, MAPK7, NTRK1, CASP6, GCK, MAT2A, AKT1, PAK1, IDH1, ITGAL, EGFR, CHRNA7, FDPS, GRM5, MTHFD2, SNRNP200, LDHA, EPAS1, MALT1, PTPN11, CHRM4
